Source: Rummagene, which extracts columns of genes from supplementary tables. Genes are given as human symbols even where the study used another organism, and not in the table's order.

Genes (7): CXCL3, GDF15, CXCL1, CXCL5, CXCL2, VNN1, CCL3
Column: 12989_2014_46_MOESM11_ESM.docx-0-Gene_name

Paper: PMC4200214
